Paper: PMC12525548
Source: Rummagene, which extracts columns of genes from supplementary tables. Genes are given as human symbols even where the study used another organism, and not in the table's order.

Column: sciadv.aea1304_sm.pdf-0-Unnamed_0
Genes (11): BBS9, C2, C3, C4A, C5, C6, C7, H1-0, HM13, HSPB8, PLAC8
